Paper: PMC10080023
Gene lists read by software from the paper's tables and supplementary files (Rummagene). Names were converted to human gene symbols, whatever the organism studied; row order is not kept.

Column: fgene-14-1055372.nxml--Gene; Table5.XLS-Sheet2-Gene_symbol
Caption: all downregulation in GSE46480, which has common trends in gene expression except for BINP3L (**Table 2**)  Validation of the six differentially expressed genes in GSE46480ERHVBP1PSMA4TOMM5BNIP3LPOLR2K
Genes (6): BNIP3L, ERH, POLR2K, PSMA4, TOMM5, VBP1

Column: DataSheet1.CSV--Name
Caption: Click here for additional data file
Genes (354): ABHD2, ACOT4, ADAT1, ADO, AFMID, AGTPBP1, AK1, AKAP10, ALDOA, ALG1, ALKBH5, ANKRD37, ANKZF1, ARG2, ARID3A, ARID3B, ARLN, ATP6V1G2, AXIN1, B3GNT4, BAK1, BAZ1B, BCO2, BHLHE40, BID, BMP2K, BNIP3, BNIP3L, BRIX1, CBFA2T2, CCDC107, CCDC137, CCDC28A, CCNG2, CD247, CD58, CDC25B, CDC42, CDH26, CDK6, CERK, CFDP1, CHAC2, CHD3, CLK2, CLK3, CNN3, COQ2, COX10, COX5A, CPT2, CRKL, CRTC1, CS, CSRNP1, CTDSP2, CTSK, CYTH2, CYTIP, DBR1, DCTN6, DDB1, DDIT4, DDX41, DDX50, DHX40, DOLK, DPCD, DPH3, DTX3, DYNC2I1, E2F3, EFEMP2, EFNA4, EGLN1, EIF2S1, EIF3D, EIF4B, ELAC1, ELAC2, ELMO2, ENDOD1, ENO1, ENO2, ERCC5, ERH, EVL, EWSR1, EXOSC3, FAABTP, FAM53C, FANCD2, FBXL16, FBXL20, FBXO34, FBXO42, FDXACB1, FGD3, FOSL2, FOXO3, FOXO4, FSAF1, G6PD, GAPDH, GAR1, GARRE1, GBE1, GCA, GCC1, GCH1, GDPD3, GEMIN6, GGA2, GINS3, GLRX2, GNPNAT1, GOLGA1, GOLGB1, GPATCH4, GPI, GPN3, GPR160, GTPBP8, HARS2, HAUS2, HDAC2, HDLBP, HINFP, HIVEP3, HRH3, HSDL1, IFT20, ILF3, IMMP1L, ING1, INPP1, ISG20L2, KDM3A, KDM4C, KLHL17, KLHL24, L1CAM, LARP4, LAX1, LCLAT1, LDHA, LINGO2, LONP1, LRP8, LSM6, LTBP3, LZTS2, MAGI3, MAP2K1, MAPK8IP3, MBLAC1, MCM3, METTL1, MIB2, MIF, MKNK2, MLLT3, MMS19, MPI, MPV17L2, MRPL1, MRPL13, MRPL38, MRPS16, MRPS33, MRTO4, MTA3, MTX2, MX1, MXI1, MZF1, N4BP2L1, NAGS, NAMPT, NAP1L5, NARF, NCKIPSD, NEIL2, NF2, NFIL3, NGLY1, NIPSNAP1, NISCH, NOL3, NOL6, NOL9, NOP16, NOPCHAP1, NSUN4, NTRK3, NUDT15, NXF1, OAS2, ORAI3, OSBPL2, OXSM, PA2G4, PAM, PARP6, PARP8, PDE12, PDK1, PDZD11, PFKP, PGAM1, PGK1, PGM1, PHLDA2, PIGW, PIK3IP1, PINK1, POFUT4, POLR2H, POLR2K, PPIL1, PPP1R3B, PPP2R2D, PPP2R5B, PPRC1, PRKACA, PRPF3, PSMA4, PTPN9, RARA, RASSF7, RBM12, RCN2, REM2, RIMKLA, RIOK3, RLN1, RNASEH1, RNF113A, RNF181, RNF19A, RNMT, RPL18, RPL22, RPL3, RPL37, RPS3, RXRA, S100A10, S1PR5, SAAL1, SBK1, SEC22C, SEC61G, SESN1, SGPP1, SIAH2, SIGLEC7, SIGMAR1, SIK1, SKAP1, SLC15A4, SLC25A16, SLC25A33, SLC27A4, SLC35B4, SLC35E1, SLC61A1, SMC1A, SMYD3, SNRPD1, SNRPF, SPRING1, SRP19, STK10, STRADA, SVIP, SYK, SYTL3, TACC1, TAF1B, TBC1D22A, TBC1D9B, TBCD, TBX19, TBXA2R, TDRKH, THAP8, TIMD4, TM6SF1, TMEM126A, TMEM138, TMEM154, TMEM177, TMEM45A, TOMM20, TOMM40L, TOMM5, TPI1, TPP2, TPRKB, TRMT5, TSLIG1, TTF2, TUBB2A, TYW3, UAP1L1, UBC, UBE4B, UBLCP1, UBR7, UCN, UFSP2, UIMC1, UNC45A, UPP1, USP28, USP31, VASP, VBP1, VEGFA, VGLL4, VLDLR, VPS37C, WDR25, WDR4, WDR43, WIPI2, WSB1, XPNPEP1, YEATS2, YEATS4, YJU2B, YPEL1, YPEL3, YRDC, YY1AP1, ZBTB25, ZBTB4, ZCCHC10, ZER1, ZNF142, ZNF160, ZNF251, ZNF337, ZNF395, ZNF579, ZNF592, ZNF596, ZNF607, ZNF620, ZNF684, ZNF689, ZNF706, ZNF862

Column: Table6.XLSX-Supplementary_File_S8_Common_d-elements
Caption: Click here for additional data file
Genes (486): ABHD2, ACOT4, ADAT1, ADO, AFMID, AGTPBP1, AHSP, AK1, AKAP10, ALDOA, ALG1, ALKBH5, ANKRD37, ANKZF1, ANXA1, ARG2, ARGLU1, ARID3A, ARID3B, ARLN, ATP5F1C, ATP5F1E, ATP5MG, ATP5MJ, ATP5MK, ATP5PF, ATP5PO, ATP6V1G2, AXIN1, B3GNT4, BAK1, BAZ1B, BCL2A1, BCO2, BHLHE40, BID, BIRC2, BLOC1S2, BMP2K, BNIP3, BNIP3L, BRIX1, CA1, CAPZA2, CARD16, CAVIN2, CBFA2T2, CCDC107, CCDC137, CCDC28A, CCNG2, CD247, CD3D, CD48, CD52, CD58, CDC25B, CDC42, CDH26, CDK6, CERK, CFDP1, CHAC2, CHD3, CHMP5, CIAO2A, CLEC2B, CLK2, CLK3, CMPK1, CNIH4, CNN3, COMMD6, COMMD8, COPS2, COQ2, COX10, COX16, COX5A, COX6C, COX7A2, COX7B, COX7C, COXFA4, CPT2, CRKL, CRTC1, CS, CSRNP1, CSTA, CTDSP2, CTSK, CYTH2, CYTIP, DBI, DBR1, DCTN6, DDB1, DDIT4, DDX41, DDX50, DEK, DHX40, DOLK, DPCD, DPH3, DPM1, DTX3, DYNC2I1, E2F3, EFEMP2, EFNA4, EGLN1, EIF2S1, EIF3D, EIF3E, EIF4B, ELAC1, ELAC2, ELMO2, ENDOD1, ENO1, ENO2, ERCC5, ERH, EVI2A, EVL, EWSR1, EXOSC3, FAABTP, FAM53C, FANCD2, FAU, FBXL16, FBXL20, FBXO34, FBXO42, FCER1A, FDXACB1, FGD3, FOSL2, FOXO3, FOXO4, FSAF1, G6PD, GAPDH, GAR1, GARRE1, GBE1, GCA, GCC1, GCH1, GDPD3, GEMIN6, GGA2, GIMAP2, GINS3, GLRX, GLRX2, GMFG, GNG11, GNPNAT1, GOLGA1, GOLGB1, GPATCH4, GPI, GPN3, GPR160, GPR65, GSKIP, GTPBP8, GZMA, HARS2, HAT1, HAUS2, HBD, HDAC2, HDLBP, HINFP, HINT1, HIVEP3, HMGB1, HMGB2, HRH3, HSDL1, HSP90AA1, IFT20, ILF3, IMMP1L, ING1, INPP1, ISCA1, ISG20L2, KDM3A, KDM4C, KLHL17, KLHL24, KLRB1, KRCC1, L1CAM, LARP4, LAX1, LCLAT1, LDHA, LINGO2, LONP1, LPAR6, LRP8, LSM5, LSM6, LTBP3, LY96, LZTS2, MAGI3, MAP2K1, MAPK8IP3, MBLAC1, MBNL1, MCM3, METTL1, MIB2, MIF, MKNK2, MLLT3, MMS19, MPI, MPV17L2, MRPL1, MRPL13, MRPL3, MRPL38, MRPL47, MRPS16, MRPS33, MRTO4, MTA3, MTX2, MX1, MXI1, MZF1, N4BP2L1, NAGS, NAMPT, NAP1L5, NARF, NCKIPSD, NDUFA1, NDUFA5, NDUFA6, NDUFB1, NDUFB3, NEIL2, NF2, NFIL3, NGLY1, NIPSNAP1, NISCH, NOL3, NOL6, NOL9, NOP16, NOPCHAP1, NSUN4, NTRK3, NUDT15, NXF1, OAS2, ORAI3, OSBPL2, OXSM, PA2G4, PAM, PARP6, PARP8, PCMTD1, PDCD10, PDE12, PDK1, PDZD11, PFDN5, PFKP, PGAM1, PGK1, PGM1, PHLDA2, PIGW, PIK3IP1, PINK1, POFUT4, POLR2H, POLR2K, PPBP, PPIL1, PPP1R3B, PPP2R2D, PPP2R5B, PPRC1, PRKACA, PRPF3, PSMA2, PSMA4, PSMC6, PTPN9, RAP1B, RARA, RASSF7, RBIS, RBM12, RBX1, RCN2, REM2, RGS18, RIMKLA, RIOK3, RLN1, RNASEH1, RNF11, RNF113A, RNF181, RNF19A, RNMT, RPL11, RPL18, RPL22, RPL22L1, RPL24, RPL27, RPL3, RPL31, RPL34, RPL35, RPL35A, RPL37, RPL39, RPL6, RPL7, RPL9, RPS10, RPS15A, RPS17, RPS18, RPS21, RPS24, RPS27, RPS27L, RPS29, RPS3, RPS6, RPS7, RSL24D1, RXRA, S100A10, S100A12, S100A8, S1PR5, SAAL1, SBK1, SCOC, SEC22C, SEC61G, SESN1, SF3B6, SGPP1, SIAH2, SIGLEC7, SIGMAR1, SIK1, SKAP1, SLC15A4, SLC25A16, SLC25A33, SLC27A4, SLC35A1, SLC35B4, SLC35E1, SLC61A1, SLIRP, SMC1A, SMYD3, SNRPD1, SNRPD2, SNRPE, SNRPF, SNRPG, SPRING1, SRP19, SRP9, STK10, STRADA, SUB1, SVIP, SYK, SYTL3, TACC1, TAF1B, TAF7, TAX1BP1, TBC1D22A, TBC1D9B, TBCD, TBX19, TBXA2R, TDRKH, THAP8, TIMD4, TIMM8B, TM6SF1, TMA7, TMCO1, TMEM126A, TMEM126B, TMEM138, TMEM154, TMEM167A, TMEM177, TMEM45A, TMX1, TOMM20, TOMM40L, TOMM5, TPI1, TPP2, TPRKB, TRAT1, TRMT5, TSLIG1, TTF2, TUBB2A, TXN, TXNDC9, TYW3, UAP1L1, UBC, UBE4B, UBLCP1, UBR7, UCN, UFSP2, UIMC1, UNC45A, UPP1, UQCRB, UQCRQ, USP28, USP31, VASP, VBP1, VEGFA, VGLL4, VLDLR, VPS37C, WASHC4, WDR25, WDR4, WDR43, WIPI2, WSB1, XPNPEP1, YEATS2, YEATS4, YJU2B, YOD1, YPEL1, YPEL3, YRDC, YY1AP1, ZBTB25, ZBTB4, ZCCHC10, ZER1, ZNF142, ZNF160, ZNF251, ZNF292, ZNF337, ZNF395, ZNF579, ZNF592, ZNF596, ZNF607, ZNF620, ZNF684, ZNF689, ZNF706, ZNF862, ZRANB2

Column: Table5.XLS-Sheet1-Gene_symbol
Caption: Click here for additional data file
Genes (138): AHSP, ANXA1, ARGLU1, ATP5F1C, ATP5F1E, ATP5MG, ATP5MJ, ATP5MK, ATP5PF, ATP5PO, BCL2A1, BIRC2, BLOC1S2, BNIP3L, CA1, CAPZA2, CARD16, CAVIN2, CD3D, CD48, CD52, CHMP5, CIAO2A, CLEC2B, CMPK1, CNIH4, COMMD6, COMMD8, COPS2, COX16, COX6C, COX7A2, COX7B, COX7C, COXFA4, CSTA, DBI, DEK, DPM1, EIF3E, ERH, EVI2A, FAU, FCER1A, GIMAP2, GLRX, GMFG, GNG11, GPR65, GSKIP, GZMA, HAT1, HBD, HINT1, HMGB1, HMGB2, HSP90AA1, ISCA1, KLRB1, KRCC1, LPAR6, LSM5, LY96, MBNL1, MRPL3, MRPL47, NDUFA1, NDUFA5, NDUFA6, NDUFB1, NDUFB3, PCMTD1, PDCD10, PFDN5, POLR2K, PPBP, PSMA2, PSMA4, PSMC6, RAP1B, RBIS, RBX1, RGS18, RNF11, RPL11, RPL22L1, RPL24, RPL27, RPL31, RPL34, RPL35, RPL35A, RPL39, RPL6, RPL7, RPL9, RPS10, RPS15A, RPS17, RPS18, RPS21, RPS24, RPS27, RPS27L, RPS29, RPS6, RPS7, RSL24D1, S100A12, S100A8, SCOC, SF3B6, SLC35A1, SLIRP, SNRPD2, SNRPE, SNRPG, SRP9, SUB1, TAF7, TAX1BP1, TIMM8B, TMA7, TMCO1, TMEM126B, TMEM167A, TMX1, TOMM5, TRAT1, TXN, TXNDC9, UQCRB, UQCRQ, VBP1, WASHC4, YOD1, ZNF292, ZRANB2
